Gene lists read by software from the paper's tables and supplementary files (Rummagene). Names were converted to human gene symbols, whatever the organism studied; row order is not kept.

Genes (11): PCSK9, APOB, EPCAM, BRCA1, BRCA2, MSH6, PMS2, MSH2, PALB2, MLH1, LDLR
Column: mmc2.xlsx-Sheet_1-Supplementary_Table_2_P_LP_variants_of_CDCT1_genes_in_TWB_and_NHRI_cohorts

Paper: PMC13508668
